Paper: PMC12138714
Source: Rummagene, which extracts columns of genes from supplementary tables. Genes are given as human symbols even where the study used another organism, and not in the table's order.

Column: ao5c02180_si_001.pdf-0-S14
Genes (7): RPS15, RPS16, RPS17, RPS18, RPS19, RPS20, RPS21

Column: ao5c02180_si_001.pdf-1-S25
Genes (5): RPS25, RPS26, RPS27, RPS28, RPS29
